Paper: PMC5363240
Gene lists read by software from the paper's tables and supplementary files (Rummagene). Names were converted to human gene symbols, whatever the organism studied; row order is not kept.

Column: HON-35-25.nxml--Upregulated_genes
Caption: cell line, including genes with MAPK‐induced expression and transcription factors with MAPK‐dependent activation (Table **4**)  Differential expression of MAPK pathway genes in a RUNDC3B methylated leukaemia cell line versus a RUNDC3B unmethylated control bone marrow sampleSymbolBRAFCCNA1CCND2FOSHSPA5JUN
Genes (23): CCND3, CDC42, CDK6, CDKN1A, CDKN2C, CREB1, ETS1, ETS2, GRB2, HRAS, HSPB1, KRAS, MAP2K3, MAP3K1, MAP4K1, MAPK13, MAPK6, MAPKAPK2, MAPKAPK3, MAX, NRAS, RB1, SMAD4

Column: HON-35-25.nxml--Unnamed_2
Genes (6): BRAF, CCNA1, CCND2, FOS, HSPA5, JUN
